Paper: PMC9528698 (part 28 of 51)
Source: Rummagene, which extracts columns of genes from supplementary tables. Genes are given as human symbols even where the study used another organism, and not in the table's order.

Column: NIHMS1835045-supplement-Supp_table_12_4.xlsx-control_LMNA-Gene
Genes (524): A2M, ABCA6, ABCG1, ABHD14B, ABRA, ACAT1, ACBD5, ACER2, ACSS2, ACTB, ACTG1, ACYP1, ADAM11, ADAM23, ADAMTS1, ADAMTS7, ADH1B, ADRB1, ADRB2, AFMID, AK9, AKAP9, ANKRD18A, ANXA2, APOBEC2, APOD, AQP7, AR, ARHGAP22, ARHGEF3, ARK2C, ARMCX1, ARRB2, ART1, ASB10, ASB18, ATAD3A, ATF7, ATP2B4, ATP5ME, B3GALT2, B3GAT2, B4GALNT3, B4GALT6, BCAM, BCKDK, BCL11A, BDNF, BEST3, BHLHE40, BHLHE41, BLVRB, BMP7, BZW2, C14orf180, C1R, C2orf68, C3, C7, CA14, CACNB2, CADPS2, CAPN1, CATSPERB, CAVIN4, CCBE1, CCDC85A, CCDC9B, CCL2, CD34, CD58, CDC37, CDCA2, CDCA7L, CDH13, CDH6, CEP85L, CERS4, CES2, CFD, CHDH, CHL1, CHST11, CLEC2D, CLIC5, CLIC6, CNN2, CNPY4, COG5, COL15A1, COL1A1, COL25A1, COL6A1, COL6A2, COMTD1, CORIN, CORO6, COXFA4L2, CPS1, CRACR2B, CREB3L1, CRIP2, CRIP3, CSRP2, CSRP3, CWC25, CXADR, CXXC5, CYP4V2, DAAM1, DCN, DDX39A, DHRS1, DHRS7C, DIAPH3, DIPK1A, DNAH11, DNAH3, DNM1, DOP1B, DYRK3, DZIP1L, EDA, EEF2K, EFEMP1, EFHC2, EGF, EGFLAM, EHD1, EHD4, EMILIN2, EML1, EMP2, EMP3, ENDOV, ENO3, ENPEP, EPHB1, EPS8, ETNPPL, ETS1, ETV6, EXPH5, FAAH, FAM124A, FAM219B, FAM43A, FAM78A, FAM81A, FBLN2, FBN2, FBXW7, FBXW8, FER1L6, FGF12, FGF14, FGF7, FHIP1A, FHL2, FLT3, FMNL2, FNBP4, FPGT-TNNI3K, FRAS1, FSD2, FUCA2, FYCO1, G0S2, GABRR1, GADL1, GALE, GALNTL6, GAREM1, GAS2, GBX1, GEM, GGT5, GJA1, GLA, GLOD4, GLP1R, GMNC, GNG11, GP1BA, GPNMB, GPR22, GPT2, GPX3, GRB7, GRIK1, GRIK2, GRIN2A, GRIP1, GRM8, GRXCR2, GSS, H2BC21, HADH, HAND2, HAUS8, HCFC1R1, HDAC5, HEATR5B, HECW2, HEY2, HIVEP3, HMGN3, HNRNPA1L3, HOOK1, HPS4, HRH2, HSPB7, HTR4, HTRA3, IDH2, IER5L, IFRD2, IGFBP5, IGFBP6, IGSF23, IGSF3, IL13RA1, IL17RB, IL17RD, IL1RAPL1, IMPA2, INPP5J, IQGAP2, IQSEC1, ISOC1, ITGA3, ITGAD, ITGB6, ITPRID1, JAG1, JRKL, KAZN, KCNJ5, KIF22, KIFC3, KLF5, KLF6, KLHDC8B, KLHL32, KLKB1, KRTAP10-4, KY, LAMA5, LARP6, LBH, LDAF1, LDHA, LHFPL6, LMO1, LNPK, LONRF3, LPAR3, LPAR5, LPCAT4, LRP1, LRP4, LRRC10, LRRC14B, LRRC39, LSAMP, LUZP2, LZTFL1, MAGIX, MAN1C1, MAP2K6, MAP3K14, MAP3K8, MAPKAPK3, MARCHF11, MBOAT1, MBP, MCTP2, MEI4, MEIS1, MFHAS1, MGST1, MID1IP1, MLXIPL, MMP15, MOG, MPPED2, MRPS6, MTA1, MTHFD2, MTUS2, MYL6, MYO1B, MYO1E, MYO9B, NAV1, NAV3, NBPF1, NDRG2, NEIL1, NFE2L3, NFXL1, NHS, NIN, NIPAL1, NIPSNAP3B, NKAPL, NKX2-5, NMNAT1, NRAP, NREP, NRP1, NTM, NTRK3, NUDT4, NXN, OPTN, PACSIN3, PARM1, PARP1, PARP12, PATJ, PCOLCE, PCSK2, PDE1C, PDE4A, PDGFRB, PDIA5, PDPN, PELI2, PEX10, PFKFB2, PFKFB3, PFKM, PHACTR3, PHETA1, PHTF2, PIAS3, PITPNM2, PKIA, PKNOX2, PKP4, PLA2G2A, PLAGL1, PLCD3, PLCG2, PLEKHA7, PLK2, PLN, PLP2, PLPP7, PLXNC1, PMVK, PNRC2, POC1A, PPARGC1B, PPP1R12B, PPP1R13L, PPP1R15A, PPP1R16A, PPP1R17, PPP1R1A, PPP1R1C, PPP1R3B, PPP1R3C, PRELID2, PROB1, PROSER2, PRXL2C, PSTPIP2, PTDSS1, PTMA, PTMS, PTN, PTP4A3, PYGM, QRFPR, RAD23A, RAPGEF4, RASGRP2, RASGRP3, RASSF1, RASSF3, RBFOX1, RBFOX2, REV1, RGMA, RGS3, RHOA, RHOT1, RNASEK, RNF122, RNF125, RNF157, ROBO1, RORC, RRAD, RSU1, RTKN, RTL8C, RUNX1T1, S100A4, SATB2, SBK1, SCN1A, SCPEP1, SCUBE3, SDK1, SEC14L5, SEC61B, SEL1L3, SELENBP1, SELENOS, SEMA3A, SEMA5B, SERINC5, SERPINB1, SERPINF1, SERPING1, SGCB, SGIP1, SGSM1, SH3KBP1, SH3RF2, SHISA8, SHTN1, SIAH1, SIGIRR, SLC12A7, SLC16A10, SLC16A5, SLC16A7, SLC1A2, SLC27A6, SLC29A1, SLC30A10, SLC35F1, SLC36A2, SLC9A2, SMCO1, SMYD1, SORCS1, SOX4, SPC24, SPG7, SPHKAP, SPTLC3, SRD5A3, SREBF1, ST8SIA1, STAT3, STEAP1B, STEAP2, STEAP4, STRIP2, STX16, STXBP6, SUMF2, SUOX, SVOP, SWSAP1, SYNM, SYP, SYT1, TBX20, TCEA3, TCEAL1, TCEAL9, TCF4, TEAD2, TECR, TENT5C, TESC, TESK2, TGFA, THAP8, TIFA, TIMP1, TIMP2, TLL2, TLN2, TMEM106C, TMEM220, TMEM223, TMEM38A, TMEM51, TMEM65, TNFAIP8, TNIK, TOB1, TOX, TPM2, TRABD, TRAM2, TRIM3, TRIM65, TRIP10, TRIQK, TRMT9B, TRPC4, TRPM7, TSPAN2, TSPEAR, TTC31, TTYH2, TUSC3, UBAP2, UFM1, ULK3, USP39, VAT1L, VIPR2, VPS35, VSIR, VWC2, WDR62, XIRP2, YWHAZ, ZBTB43, ZFP36L2, ZMAT4, ZNF260, ZNF367, ZNF638, ZNF76

Column: NIHMS1835045-supplement-Supp_table_12_4.xlsx-control_PKP2-Gene
Genes (181): A4GALT, ADAM11, ADAM23, ADAMTS7, ADGRE5, ADH1B, AGAP3, AKAP9, ALPK2, ANAPC15, AR, ARHGAP22, ATAD3A, ATP2B4, B4GALNT3, BHLHE40, BLVRB, BMP7, BZW2, C1R, C2orf68, C3, CADPS2, CAPN1, CBX6, CCDC9B, CCL2, CD63, CDC37, CDCA7L, CDK11B, CEP85L, CFD, CFL1, CIAO1, CLASRP, CLEC2D, CNN1, CNN2, COL15A1, COL6A1, COL6A2, CORO6, CPNE5, CRIP2, CXADR, DENND2B, DISC1, DNM1, EGF, EHD4, EIF2S2, EMILIN2, EML1, FAM50A, FAM81A, FER1L6, FKBP2, FLOT1, FMNL2, G0S2, GAREM1, GATA4, GEM, GGT7, GNL1, GRB7, GRK5, GSS, GZF1, H2BC21, HAND2, HDAC5, HGSNAT, HIVEP3, HMOX2, HOOK2, HRH2, HSPB7, IDH2, IL13RA1, ILF3, ISOC1, ITGA3, KCNMB3, KIF26B, KLHDC8B, KMT5C, LAMA5, LDHA, LITAF, LMNA, LMO1, LNPK, LONRF3, LPCAT4, LRP1, LRP4, LRRC14B, LRRTM4, MAN1C1, MAP3K14, MARCHF11, MCTP2, MEIS1, MFGE8, MID1IP1, MLF2, MPPED2, MTA1, MTCH1, MYADM, MYL6, MYL9, MYO1E, MYOCD, NDRG2, NES, NKAPL, NKX2-5, PARP1, PDE4A, PDE7B, PFKM, PGM1, PHACTR3, PHF1, PHLDB1, PITPNM2, PLA2G2A, PLCG2, PLK2, PLP2, PPARGC1B, PPP1R13L, PPP1R1C, PTMA, PTMS, RASGRP2, RASSF3, RGS3, RNF122, RPLP2, RSU1, SCUBE3, SDK1, SELENBP1, SELENOS, SGCB, SHISA4, SHTN1, SLC12A7, SLC27A6, SLC29A1, SLC36A1, SLC75A1, SLIT3, SMTNL2, SMYD1, SPHKAP, STC2, STRIP2, STX10, SYNM, TBX20, TEAD2, TEPSIN, TESC, TEX2, TIMP1, TLL2, TNFRSF19, TPM2, TRIP10, TTC31, ULK3, VASP, VIPR2, VPS35, ZFP36L1, ZNF76

Column: NIHMS1835045-supplement-Supp_table_12_4.xlsx-control_PVneg-Gene
Genes (48): ADAMTS1, AK9, B3GALT2, BMP7, CCL2, CCNL1, CD63, CES2, CHL1, CHPF, COL6A2, CORO6, ENO1, FAM43A, GRXCR2, HTRA3, IDH2, IL17RB, ITGB1BP2, JHY, LDHA, LMNA, LMO1, LPCAT4, LRP1, MEI4, MGST1, MTA1, MTCH1, MYL6, MYO1E, NHS, NIPSNAP3B, NKAPL, PDGFRB, PLA2G2A, PNRC1, PNRC2, PRELID2, S100A16, SDK1, SLC12A7, SLC29A1, SLC75A1, TESC, TLL2, ULK3, ZFP36L1

Column: NIHMS1835045-supplement-Supp_table_12_4.xlsx-control_RBM20-Gene
Genes (168): ABCA6, ACAT1, ADAM23, ADAMTS7, ADH1B, ADRB1, AKR1A1, AQP7, AUTS2, B3GALT2, B4GALNT3, BHLHE40, BLVRB, BMP7, BZW2, C1R, C2orf68, CCDC190, CCDC85A, CCL2, CDH13, CEP85L, CERS4, CHDH, CHL1, CNN2, CNTNAP3B, COL15A1, COL6A2, COMTD1, CORIN, CORO6, CPNE4, CUL4A, CYP4F12, DMAC2, DNM1, EFEMP1, EHD4, EPDR1, EXPH5, FAM78A, FAM81A, FER1L6, FGF12, FGF7, FHIP1A, FYCO1, G0S2, GALNTL6, GJA1, GMNC, GPC6, GRB7, GRIK2, GRXCR2, GSS, HCFC1R1, HEATR5B, HMBS, HOOK1, HRH2, HSPA12A, IDH2, IFRD2, IGFBP5, IL1RAPL1, ISOC1, ITGA3, KCNJ5, KCNMA1, KLHL32, LHFPL6, LPAR5, LPCAT4, LRP1, LRRC14B, LRRTM4, LRTM1, MAP3K14, MAPKAPK3, MARCHF11, MCTP2, MEI4, MID1IP1, MTA1, MTUS2, MYADM, MYL6, MYO1E, NEIL1, NFE2L3, NFXL1, NHS, NKAPL, NREP, NRP1, NTRK3, PARM1, PDE7B, PFKFB3, PGAM2, PGM1, PHACTR3, PIR, PLA2G2A, PLK2, PLN, PLPP7, PMVK, PNRC2, POLM, POLR2I, PPP1R12B, PPP1R13L, PPP1R1A, PPP1R1C, PRELID2, PROB1, RAD23A, RALYL, RBFOX1, RHOA, RNF207, RNF5, RSU1, SACK1B, SAMD5, SCUBE3, SDK1, SEC14L5, SGCB, SH3KBP1, SH3RF2, SHARPIN, SLC12A7, SLC30A10, SLC35F1, SLC36A2, SMCO1, SPHKAP, STEAP2, STPG2, STRIP2, STXBP6, SUMF2, SYP, TBX20, THAP8, TIFA, TIMP2, TLL2, TMEM106C, TMEM220, TMEM65, TRMT9B, TRPC4, TRPM7, TSHR, TSPEAR, TUBB6, TUSC3, USH2A, VIPR2, ZMAT4, ZNF335, ZNF75A, ZNF76

Column: NIHMS1835045-supplement-Supp_table_12_4.xlsx-control_TTN-Gene
Genes (124): A2M, ABCA6, ABHD14B, ACER2, ADAMTS7, ADH1B, ANGPT1, ARHGAP22, ARK2C, ASB10, ATF7, B3GALT2, BCAM, BMP7, C11orf96, CA14, CCBE1, CCDC179, CCDC190, CCL2, CDCA2, CDCA7L, CDH6, CEP85L, CFD, CHDH, CHL1, CHST11, CLEC2D, COL15A1, COL6A2, CORIN, CREB3L1, CSF1, CXCL12, DNAH11, DNM1, EDA, EFEMP1, EGF, EMILIN2, ENPEP, EPOR, ETNPPL, EXPH5, FAM43A, FBXW8, FER1L6, G0S2, GADL1, GALNTL6, GMNC, GRM8, GRXCR2, HCFC1R1, HRH2, IDH2, IGFBP5, IMPA2, ISOC1, ITPRID1, KRTAP10-4, LDHA, LONRF3, LPCAT4, LRP1, LRRC14B, LRRTM4, LY86, MAP2K6, MBOAT1, MEGF11, MGST1, MID1IP1, MPPED2, MTA1, MYL6, MYO1E, NHS, NLGN1, NRP1, NTRK3, PDE1C, PDGFRB, PEX10, PHACTR3, PITPNM2, PKNOX2, PLA2G2A, PLXNC1, PPARGC1B, PPP1R12B, PPP1R17, PPP1R1C, PRELID2, RNASEK, SCUBE3, SEC14L5, SERTAD3, SGCB, SH3RF2, SIAH1, SLC12A7, SLC1A2, SLC35F1, SLC36A2, SLC38A4, SLIT3, SPHKAP, STEAP1B, STX16, TBX20, TESC, THAP8, TLL2, TLN2, TMEM220, TMEM65, TRPC4, TSHR, TSPAN2, VIPR2, ZFAND2B, ZMAT4

Column: NIHMS1835045-supplement-Supp_table_27_3.xlsx-control_LMNA-Gene
Genes (32): ADAMTS9, APOD, APOE, CALN1, CCL2, CEND1, CFD, COX6A2, CRISPLD2, G0S2, GABBR2, GDAP1L1, GRIK1, ISYNA1, KANK3, LRP4, MCFD2, NGF, PALM, PTP4A3, PTPRE, RBFOX1, SH2D3C, SLC22A3, SLC2A4, SMYD1, SPDYE5, SPON2, TMEM178B, TNFRSF1B, UBL5, ZKSCAN2

Column: NIHMS1835045-supplement-Supp_table_27_3.xlsx-control_PKP2-Gene
Genes (75): ADA, ADAMTS4, ADAMTS9, AHI1, ALKBH2, ANGPT2, APOE, ARID5A, B4GALNT3, BHLHE40, CCL2, CWC25, DOCK6, DRC2, DUS2, ECE1, EMILIN2, ENPEP, ENTPD7, FAM110B, FAM43A, FBLIM1, FHOD1, FKBP10, FLOT1, G0S2, GPR176, ITGA3, KANK2, KNG1, LOXL2, MAP3K8, MCFD2, MEF2C, MIDN, MRPL32, MYH6, MYO18B, NAV1, NEURL1, NGF, OLFM2, OSMR, PDGFRB, PDIA5, PGF, PLA2G2A, PLEKHA4, PTGIR, PTP4A3, REM1, RGS6, RHD, RNF24, SEC24D, SGMS2, SH2B3, SH2D3C, SLC5A9, SLC60A1, SOCS3, SRPX2, SSTR2, ST3GAL5, STAC, SYPL2, TEX14, TIGAR, TPM2, TPRG1, TTC7A, TTYH1, TUBB, UQCC5, ZNF423

Column: NIHMS1835045-supplement-Supp_table_27_3.xlsx-control_PVneg-Gene
Genes (20): ADA, ADAMTS9, ADCYAP1R1, CCL2, FGF12, G0S2, GPAT2, ISYNA1, KLHL31, MRPL32, MYH6, NCKAP5, NGF, PLAC9, PTP4A3, RPL13A, RYR2, SLC47A1, SNCG, TTYH1

Column: NIHMS1835045-supplement-Supp_table_27_3.xlsx-control_RBM20-Gene
Genes (22): CCL2, COL5A3, CRISPLD2, CSTPP1, LRP4, MAGI1, MRGPRF, NAV1, NCKAP5, NGF, PLA2G2A, PSMA4, PTP4A3, RPL13A, RPLP0, SH2D3C, SNCG, SPDYE2, SSTR2, ST3GAL5, TMEFF2, TNFRSF1B

Column: NIHMS1835045-supplement-Supp_table_27_3.xlsx-control_TTN-Gene
Genes (263): A4GALT, ABRAXAS1, ACTB, ACTR1B, ADA, ADAMTS9, ADCYAP1R1, ADIRF, ADISSP, AGT, AMPD1, ANGPT2, ANGPTL4, APOD, APOE, APRT, ARF5, ARID5A, ARPC5, ATP1B3, ATP5F1D, AURKAIP1, B2M, B3GAT2, BAD, BCAM, BCL3, BGN, BHLHE40, BSG, C1R, C1S, C3, C7, CAPN2, CAVIN2, CAVIN3, CCDC85B, CCL2, CD44, CD63, CD9, CDC42EP1, CDK2AP2, CFD, CFL1, CHRD, CISD3, COL6A2, COPB2, COPS6, COXFA4L2, CRIP1, CSRP1, CYC1, CYGB, DDX39A, DNAJC8, DRC2, EEF2, EHD2, EIF4A1, ELOB, EMILIN1, EMP3, ENPEP, EPS8L1, EXOSC4, FBLIM1, FKBP10, FKBP2, FTL, FXYD5, G0S2, GABBR2, GGT5, GPAT2, GPER1, GPX3, HAPLN3, HDAC2, HES1, HIC1, HMBS, HNRNPH2, HSD17B10, HSPB1, HSPB6, HYAL2, IFI16, IFI27, IFITM2, IFITM3, ISG15, ISYNA1, JUNB, KANK3, KAT5, KCNJ8, KIFC3, KLF10, LAMTOR1, LDHA, LGALS1, LMNA, LRP4, LRRC32, LSR, LURAP1L, MAP3K19, MAP3K8, MARCKSL1, MCFD2, MEF2C, MEST, MFGE8, MGST1, MIDN, MRGPRF, MRPL32, MSC, MT-ND1, MT-ND2, MT1A, MT1E, MT1M, MT2A, MYC, MYH6, NALF1, NAV1, NCKAP5, NDUFA12, NDUFS7, NDUFS8, NGF, NID2, NOP10, NOTCH3, NUBP2, OAZ2, OSBPL10, PACSIN3, PALM, PCOLCE, PDGFRB, PDLIM7, PFAS, PFN1, PGCKA1, PGF, PHF5A, PIH1D1, PIP4K2C, PITPNC1, PLA2G2A, PLAC9, PLAU, PLEKHA7, PLEKHG3, PNRC1, POLR1F, PPP1CA, PRDX4, PSMB4, PSMB5, PTMA, PTMS, PTP4A3, PTPA, PTPRJ, RAB6B, RACK1, RAD23A, RBFOX1, REM1, REV3L, RHBDD2, RHOC, RNF24, RPL10, RPL10A, RPL11, RPL13A, RPL18, RPL23, RPL23A, RPL27A, RPL28, RPL3, RPL37A, RPL41, RPL7, RPL8, RPLP0, RPLP1, RPLP2, RPS14, RPS15, RPS18, RPS19, RPS2, RPS25, RPS5, RPS8, RPSA, S100A11, SEC24D, SELENOM, SERPING1, SERPINH1, SF3B6, SH2D3C, SH3BGRL3, SLC25A39, SLC25A6, SLC2A3, SLC2A4, SLC39A7, SLC47A1, SLIT3, SNCG, SOCS3, SPDYE2, SPON2, SRPX, SSR2, SSTR2, SSU72, ST3GAL5, STAC, SUSD2, SYNPO2, TAGLN2, TEX14, TFPI, TGFBI, THBS4, TIMP1, TINAGL1, TM4SF1, TMA7, TMED1, TMED9, TMEM147, TMSB10, TNFRSF12A, TNFRSF1A, TOMM22, TP53I11, TPI1, TPPP3, TPRG1, TRIR, TTYH1, TUBA1B, TUBB, TUBB4B, UBA52, UBXN1, VASN, ZNF22, ZNF521

Column: NIHMS1835045-supplement-Supp_table_44_10.xlsx-control_LMNA-Gene
Genes (60): ADAM19, ADGRE1, ADGRE2, AMPH, AQP9, C4BPB, CCDC170, CCDC200, CCL2, CDA, CDV3, CORIN, CTSL, DAAM2, EDA, EXT1, FAM194C, FAM20A, FCGBP, HMGXB3, HNRNPAB, HS3ST2, KCNK13, KIF3C, KIFC3, KLHL18, LONRF3, LYVE1, MARCO, MCUB, MMP19, MYO1G, NFE2, NIBAN2, NRP1, ORAI1, PAPSS2, PCOLCE2, PHEX, PLTP, PRICKLE1, PRKCA, PTPN7, RND3, RUBCNL, S100A8, S100A9, SASH1, SEC24D, SECTM1, SERPINE1, SLC39A8, SPP1, SSBP4, TIMP1, TNFRSF11A, TOX, TPST1, YWHAG, ZNF668

Column: NIHMS1835045-supplement-Supp_table_44_10.xlsx-control_PKP2-Gene
Genes (74): ADGRE2, AMPH, ANPEP, BATF, BCL3, CMTM4, COLEC12, CR1, CTSL, DAAM2, DOK3, DUSP6, EEPD1, ENG, EREG, ESRRB, F13A1, FAM20A, FCGBP, FN1, GNA15, GPR137B, H2BC18, HK3, HS3ST2, IL2RA, IL4I1, KCNK13, KIFC3, LGMN, LONRF3, MAPKAPK3, MARCO, MCTP2, MLLT1, MMP19, MRPS6, NABP1, NAV2, NEBL, NFKBID, NFXL1, NIBAN2, NPPB, NRP1, NRP2, NTPCR, OAF, ORAI1, PELP1, PPARD, PPARG, PRKCA, PSD3, RAB7B, RARA, RASGEF1C, RPAP1, RUBCNL, S100A9, SEMA6B, SERPINE1, SETD1B, SH3RF3, SLC16A10, SLC39A8, ST8SIA4, TDRD9, TNFRSF11A, TPP1, UBE2S, VCAN, ZFP36L1, ZNF75D

Column: NIHMS1835045-supplement-Supp_table_44_10.xlsx-control_PVneg-Gene
Genes (20): ACTA1, ADAMTS2, AMPH, AQP9, CTSL, DAAM2, FSIP1, IL2RA, MARCO, MCTP2, MERTK, MMP19, NEBL, PPARG, PRDM15, S100A9, SERPINE1, SLC39A8, TBC1D16, THBS1

Column: NIHMS1835045-supplement-Supp_table_44_10.xlsx-control_RBM20-Gene
Genes (25): AMPH, CCDC200, CCL2, COLEC12, CUX2, DCAF13, F13A1, FCGBP, FN1, LYPLA2, MARCO, MMP19, NEBL, NOL4L, NRP1, ORAI1, PRKCA, PTPN7, RGL1, RNF34, SERPINE1, SIGLEC1, SLC39A8, TCF7L2, TNFRSF11A

Column: NIHMS1835045-supplement-Supp_table_44_10.xlsx-control_TTN-Gene
Genes (82): ABLIM3, AGFG1, AMPH, AQP9, ASPH, BATF, C4BPB, CCDC200, CCL2, CD300E, CD38, CD83, CDYL2, COLEC12, CTSB, CTSL, CWC22, CXCL2, CYP7B1, DAAM2, DNAJC5, DOCK4, EDNRB, EIF4G3, EXT1, F13A1, FAM20A, FCGBP, FGF13, FN1, FOSL1, FSIP1, GALE, GK, GPR137B, GPRC5C, HEATR3, HMGXB3, HS3ST2, IL2RA, IL36R, KIFC3, LGMN, LIMA1, LONRF3, LYVE1, MAPK13, MARCO, MCTP2, MMP19, MYO7A, NFXL1, NRP1, OAF, ORAI1, P4HA2, PDIA4, PEMT, PPARG, PRKCA, RGL1, RNF187, RUBCNL, S100A8, SERPINE1, SH3RF3, SLC16A10, SLC2A3, SLC39A8, SLCO5A1, SPP1, STAB1, STAT6, TBC1D16, TFRC, THBS1, TIMP1, TMEM163, TMEM184B, TNFRSF11A, TOX, TPST1

Column: NIHMS1835045-supplement-Supp_table_28_7.xlsx-LMNA_control-Gene
Genes (144): AASS, ADAMTS1, ADGRG7, AFF1, AFF2, AFF3, AKAP12, ANOS1, APOLD1, ATF3, ATOSA, ATP10A, ATP1B3, BCL2, BTBD9, BTG2, C11orf96, C1QTNF1, C1orf56, CACNA1A, CARMIL1, CASP9, CATSPER2, CDC42EP4, CDC42SE1, CEBPD, CHST7, CLIC4, CNKSR3, COL14A1, CPM, CRISPLD2, CTH, DENND3, DUSP1, EDNRB, EGFR, EGR1, ELF1, ELL2, ELN, ENG, ENPEP, FBXO32, FKBP5, FOS, FOSL2, FOXO3, FSTL4, GADD45B, GADD45G, GATA6, GPC6, HEYL, HIP1, HS3ST2, HSPG2, ID1, ID3, ID4, IGFBP4, IRAK3, JADE1, JAK1, JMY, JUNB, KCNB1, KLF9, KLHL36, LASP1, LGR6, LINGO1, LRRC8A, MAP2K6, MARCHF3, MARK4, MERTK, MT1E, MT2A, MTHFD1L, MXRA5, NAA11, NAMPT, NCBP3, NECTIN2, NFIL3, NPIPB5, NPPA, NPPB, NR4A1, NR4A3, NUDT19, NUDT4, PARD3B, PDK4, PDZRN4, PER1, PHYHD1, PIP4K2A, PITPNC1, PITPNM3, PLA2G5, PLD5, PLPP1, PLPP3, PPP1CB, PRMT9, PTPN14, RAB20, RANBP2, RASD1, RASSF4, RHOB, RNF152, ROR1, SAMHD1, SLC38A11, SLC39A11, SLC7A8, SORT1, SPARCL1, SPOCK1, SRL, SRSF3, TACC1, TBC1D1, TCF7L2, TENT4B, TGM2, TIPARP, TMEM38B, TMTC1, TOB2, TOX2, TSPYL2, USP9X, UST, VCL, XYLT1, ZBTB16, ZFAND5, ZHX2, ZNF189, ZNF331

Column: NIHMS1835045-supplement-Supp_table_28_7.xlsx-PKP2_control-Gene
Genes (117): AASS, ADAMTS1, AKAP12, APOLD1, ATF3, ATP10A, ATP1B3, AVEN, BANP, BCL2, BICC1, BTG2, C11orf96, C1orf56, C8orf34, CALCA, CARMIL1, CASP9, CCDC60, CCL3, CCL4, CCN1, CCN2, CDC42SE1, CDKN1A, CEBPD, CHST3, CLIC4, CNKSR3, COL14A1, CPNE4, CRISPLD2, DNAJC27, DUSP1, EGR1, ELF1, ELL2, ELN, FBXO32, FHL5, FKBP5, FLNB, FOS, FOSB, FOSL2, FOXO3, GADD45B, GADD45G, HEYL, HIP1, HS3ST2, ID1, ID3, ID4, IFNG, IGF2R, IRAK3, JADE1, JUNB, JUND, KCNB1, KLF2, LINGO1, LRRC8A, LUM, MT1E, MT1M, MT1X, MT2A, NAMPT, NFIA, NKAIN2, NPIPB3, NPPB, NR4A1, NR4A3, NUDT4, PDK4, PEX5L, PLD5, PLPP3, PPP1CB, PRKX, PRMT9, PROS1, PTPN14, RASD1, RASGEF1B, RHOB, SAMHD1, SERTAD2, SGIP1, SHC4, SHMT1, SLC26A3, SLC7A8, SLIT2, SLMAP, SMURF1, SORT1, SRGN, SRSF3, SSBP3, STOM, TACC1, TBC1D32, TCF7L2, TIPARP, TMEM38B, TSC22D3, TSPYL2, TTBK2, XYLT1, ZBTB16, ZFAND5, ZFP36, ZNF331

Column: NIHMS1835045-supplement-Supp_table_28_7.xlsx-PVneg_control-Gene
Genes (16): AFF3, ATP10A, CSMD1, ELN, FKBP5, GABPB2, GRIN2A, KCNB1, NPPB, PLA2G5, PLPP3, SLC26A3, SLC27A6, TIPARP, XYLT1, ZBTB16

Column: NIHMS1835045-supplement-Supp_table_28_7.xlsx-RBM20_control-Gene
Genes (67): AASS, ADAMTS1, AKAP12, APOLD1, ATP1B3, BTG2, C11orf96, C1orf56, CASP9, CCN2, CD9, CEBPD, CHD1, CRISPLD2, CTH, DUSP1, ELL2, ENPEP, FBXO32, FKBP5, FOS, FOSB, FOSL2, GADD45B, GADD45G, GATA6, HS3ST2, ID1, ID3, ID4, IFRD1, JUNB, KCNB1, MT1E, MT1M, MT2A, MXRA5, NAA11, NFIL3, NPIPB5, NR4A1, NR4A2, NR4A3, PDK4, PDZRN4, PLPP3, PPP1CB, PRMT9, RANBP2, RASD1, RHOB, SLC7A8, SLMAP, SORT1, SRGN, SRSF3, TCF7L2, TDRD10, TIPARP, TMEM184C, TMEM38B, TSPYL2, USP9Y, VIPR1, ZFAND5, ZHX2, ZNF331

Column: NIHMS1835045-supplement-Supp_table_28_7.xlsx-TTN_control-Gene
Genes (96): AASS, ABAT, ACSL3, ACTA1, AFF2, AFF3, ARHGEF7, ATP10A, BACH2, BDH1, BICC1, C1orf21, CARMIL1, CCND3, CDC42EP4, CERS6, CHST7, CLMN, CNKSR3, COL21A1, CPM, DENND3, DERL3, DOCK8, DUSP1, ELF1, ELN, ERCC2, EZR, FBXO32, FKBP5, FLT1, FOXO3, FSTL4, GADD45G, HSPG2, ID3, IGF2BP2, IL1RAPL2, JAK1, KALRN, KCNB1, KDM3A, LAMB1, LEF1, LGR6, LRRC8A, MB, MOB3B, MTMR14, MTUS1, MXRA5, NCKIPSD, NCOA3, NPAS2, NPPB, NUDT4, PDK4, PIP4K2A, PLCB1, PLD5, PLPP3, PPP1CB, PREX2, PRLR, PRRG4, PTEN, PTPN14, RAPGEF5, RASSF4, RFTN2, RGCC, RGS5, RHOB, SCN7A, SERTAD2, SLC38A11, SLC39A11, SORT1, SPARCL1, SPOCK1, TBC1D1, TCF7L2, TENT4B, THSD7B, TIPARP, TMEM74B, TMTC1, TOX2, XPR1, XYLT1, YWHAG, ZBTB16, ZFAND5, ZNF189, ZNF396

Column: NIHMS1835045-supplement-Supp_table_16.xlsx-control_LMNA-Gene
Genes (1308): A4GALT, ABCC2, ABCF3, ABHD12B, ABT1, ACADVL, ACE2, ACOT2, ACP2, ACSBG2, ACTB, ACTG1, ACTN1, ACVRL1, ADA, ADAM22, ADAMTS4, ADAMTS7, ADCY10, ADCY5, ADGRV1, ADH1B, ADIRF, ADM, ADRM1, AGBL1, AGBL5, AGPAT2, AK1, AKAP19, AKR1A1, AKR1B1, AKR1C1, AKR1C2, AKR1C3, ALDH1A3, ALG1L2, ALG3, ALK, ALKBH2, ALKBH4, ALKBH6, AMPD2, AMPD3, ANAPC11, ANAPC13, ANAPC15, ANAPC2, ANGPTL1, ANGPTL2, ANKFN1, ANKRD35, AP1S1, AP1S3, AP2S1, AP5Z1, APLNR, APOBEC2, APOD, APOE, APOL1, APOL2, APOL3, APRT, AQP7, ARAF, ARF4, ARF5, ARFIP2, ARG2, ARHGAP29, ARHGDIA, ARID3A, ARID5A, ARL6IP5, ARLN, ARMC7, ARPC1B, ARPC5L, ART3, ASAH1, ASB14, ASB6, ASIC2, ASS1, ATF6B, ATF7IP2, ATP1A2, ATP1B3, ATP2C2, ATP5F1D, ATP5F1E, ATP5IF1, ATP5MC1, ATP5MC2, ATP5MC3, ATP5ME, ATP5MG, ATP5MJ, ATP5MK, ATP5PD, ATP5PF, ATP6V0D1, ATP6V1C2, ATP6V1F, ATP6V1G1, ATRAID, AUP1, AURKAIP1, B2M, B3GAT2, B9D2, BAHCC1, BANF1, BANK1, BAX, BBLN, BCKDK, BCL3, BHLHE40, BICDL1, BIN1, BLVRB, BMPER, BMX, BOLA3, BPGM, BRIX1, BRK1, BRMS1, BSG, BTG1, C12orf57, C14orf119, C14orf180, C17orf58, C19orf53, C1QBP, C1R, C1S, C1orf122, C1orf174, C3, C6orf132, C6orf136, C7, CA1, CACNB1, CACNB2, CALHM2, CARD19, CARHSP1, CATSPERB, CAV2, CAVIN1, CAVIN3, CBR1, CBX6, CCDC107, CCDC124, CCDC178, CCDC200, CCDC69, CCDC88C, CCDC97, CCL11, CCL2, CCN1, CD14, CD151, CD248, CD2BP2, CD36, CD63, CD82, CDAN1, CDC37, CDC42EP1, CDC42EP2, CDC42EP4, CDH18, CDH3, CDIPT, CDK18, CDK2, CDK2AP2, CDK4, CENPO, CENPT, CENPX, CERS3, CFAP161, CFAP299, CFD, CFL1, CHAC2, CHCHD10, CHCHD2, CHCHD5, CHI3L2, CHMP2A, CHRD, CHRDL2, CHRNB1, CIAO2B, CIMAP1B, CISD3, CKAP4, CLDN14, CLEC12A, CLIC1, CLIC5, CLNK, CLP1, CLTB, CLVS1, CMTM7, CNP, CNTNAP5, COA3, COA6, COCH, COL6A2, COPS6, COPS8, COPS9, COQ10A, COQ3, CORO6, COX4I1, COX5A, COX5B, COX6A2, COX6B1, COX6C, COX7A1, COX7A2, COX7B, COX7C, COXFA4L2, CPNE9, CRIP2, CRLF3, CS, CSDC2, CSF1, CSKMT, CSRP1, CSTF2T, CTNNA2, CTNNA3, CTNND2, CTSA, CTSC, CTSL, CUTA, CXCL1, CXCL12, CYB561A3, CYBA, CYC1, CYCS, CYGB, CYP4X1, CYP4Z1, DAD1, DARS2, DAZAP2, DBI, DBN1, DCC, DCDC1, DCDC2B, DCXR, DDAH2, DDIT3, DDOST, DDX20, DDX39A, DEGS1, DGKG, DHPS, DHRS3, DHRS7, DIAPH3, DLGAP2, DNAAF2, DNAH17, DNAH2, DNPEP, DOCK2, DOCK3, DOK1, DPAGT1, DPF3, DPM2, DPP10, DPP7, DRAP1, DRC11, DRC2, DSCAM, DTX1, DUOX1, DUS3L, DUSP23, DXO, DYNLT2, E2F4, EBP, ECM1, EDARADD, EDF1, EDNRB, EFCAB10, EFCAB3, EFNA1, EHD1, EHD2, EIF1, EIF2B4, EIF3G, EIF3I, EIF4A1, EIF4EBP1, EIF5A, ELANE, ELOB, ELOF1, ELP5, EMC10, EMC4, EMC6, EMC7, EMC9, EMILIN1, EMP3, ENG, ENO1, ENTPD1, EPB41, EPHB1, EPHX1, ERGIC3, ERH, ERP29, ESRRA, ESRRB, ETHE1, ETV4, EVA1A, F2RL1, F3, FAAP20, FABP4, FABP5, FADD, FADS1, FADS2, FADS3, FAIM2, FAM178B, FAM184A, FAM32A, FAM50A, FARSA, FASTKD4, FAU, FBLIM1, FBLN2, FBXL15, FBXO6, FBXW5, FEM1A, FGF10, FGF12, FGFBP2, FGFR4, FHIP1A, FHL3, FIBP, FIS1, FKBP2, FKBP7, FLOT1, FLT3, FLYWCH2, FMN2, FMNL1, FOSL1, FRMD3, FRMD5, FSD2, FSIP1, FSTL5, FTH1, FTL, FXYD5, FYB1, FYRD1, G0S2, G6PD, GADD45B, GADD45GIP1, GALNTL6, GAPDH, GCNT2, GDPD1, GFER, GFUS, GGT5, GJA1, GLA, GLIPR2, GLIS2, GLMP, GLOD4, GMPPB, GPANK1, GPATCH4, GPC5, GPR158, GPRC5A, GPS2, GPX4, GPX8, GRID2, GRIK1, GRIK4, GRIN2B, GRIN3A, GRM8, GSS, GSTK1, GSTM4, GSTO1, GSTP1, GTF2F1, GTF3C6, GUCY1A1, GUK1, GYPC, H1-0, H1-2, H2AJ, H2AZ1, H3-3B, HACL2, HAX1, HDAC1, HECW1, HEPHL1, HES1, HEXIM1, HIC1, HIGD1B, HILPDA, HINT1, HINT2, HLA-A, HLA-C, HMBS, HNRNPA0, HNRNPA1, HNRNPH2, HOOK2, HOXB2, HPSE2, HSBP1L1, HSD11B1, HSD17B10, HSF1, HSPB1, HSPB3, HSPB7, ICAM1, ID2, IDH2, IDH3B, IDH3G, IDI1, IER2, IER3, IFI27L2, IFI35, IFIT3, IFITM2, IFITM3, IFRD2, IGFBP4, IKBKE, IL12RB2, IL15RA, IL18R1, ILF2, IMP3, IMP4, IMPDH2, INSIG1, INSRR, IRAK2, IRF1, IRF2BPL, IRGM, IRX3, ISCA2, ISG15, ISG20, ISYNA1, ITGA7, ITGAL, ITPRID1, JAGN1, JPT1, JTB, JUNB, JUP, KANK3, KBTBD4, KCNE4, KCNJ6, KCNQ1, KCNV2, KCTD5, KDELR3, KIAA2012, KIF4A, KIFC3, KLF10, KNG1, KPNA2, KRT10, KSR2, L3MBTL4, LAMC2, LAMC3, LAMTOR1, LAMTOR4, LAMTOR5, LAPTM4A, LARP6, LAT2, LDHA, LDLR, LDLRAD2, LGALS1, LGALS2, LHFPL4, LHPP, LIPG, LITAF, LMNA, LRCH4, LRP1, LRP4, LRPAP1, LRRC23, LRRC39, LRRC75A, LRRTM3, LSM1, LSM10, LSM4, LSM5, LSP1, LYG2, LYSMD2, LYSMD3, MAD2L1BP, MAD2L2, MAGEF1, MAGEH1, MAOA, MAP1LC3A, MAP3K19, MAP3K8, MAPK4, MAPK7, MAPKAPK3, MARCHF1, MARCHF2, MARCKSL1, MASP2, MCRIP2, MCRS1, MCTP2, MDGA2, MED19, MED22, MED31, MED9, MEGF11, MELTF, MFAP2, MGST1, MID1IP1, MIDN, MIEN1, MIIP, MILR1, MKRN3, MLF2, MLST8, MMD, MMP14, MOB4, MPDU1, MPG, MPP7, MRGPRF, MROH2B, MRPL11, MRPL14, MRPL20, MRPL28, MRPL34, MRPL36, MRPL49, MRPL51, MRPL52, MRPS10, MRPS12, MRPS18A, MRPS18B, MRPS21, MRPS26, MRPS34, MS4A13, MSC, MSMO1, MT-ATP6, MT-CO1, MT-CO2, MT-CO3, MT-CYB, MT-ND1, MT-ND2, MT-ND4, MT-ND5, MT-ND6, MT1E, MT1M, MT2A, MTA2, MTCH1, MTHFR, MTSS2, MTUS2, MTX1, MUS81, MVP, MYC, MYDGF, MYH13, MYH14, MYH4, MYH6, MYH7B, MYL12A, MYL3, MYL6, MYL9, MYLK3, MYOCD, MYRFL, MZT1, NACA, NAMPT, NAPRT, NARS1, NAT9, NAXE, NBL1, NCAPH2, NCBP2AS2, NCKAP5L, NDRG2, NDUFA1, NDUFA2, NDUFA3, NDUFA6, NDUFAB1, NDUFAF3, NDUFAF8, NDUFB1, NDUFB3, NDUFB4, NDUFB7, NDUFB9, NDUFC1, NDUFS2, NDUFS3, NDUFS5, NDUFS7, NDUFS8, NEB, NECAB3, NECTIN2, NELFE, NEU1, NEURL1, NEURL2, NFE2L3, NFKB2, NFYB, NGF, NGFR, NHERF2, NID2, NINJ1, NKAPL, NKIRAS1, NKIRAS2, NLRC4, NMNAT2, NMRK2, NMT1, NOCT, NOP10, NOP16, NOP53, NOS1, NOSIP, NOTCH1, NOVA1, NPC2, NPPC, NPRL2, NQO1, NR4A3, NRG4, NRXN1, NT5C, NUAK1, NUCB2, NUPR1, NXT1, OAZ2, OCEL1, ODAD3, OLFM2, OLFML3, OOEP, ORAI3, ORMDL2, OS9, OSBP2, OSR2, OST4, OTUB1, OXA1L, P3H1, P4HB, PALMD, PAM16, PAMR1, PAPPA2, PBDC1, PCBP1, PCBP3, PCDH11Y, PCNA, PCOLCE, PDC, PDE10A, PDE6C, PDGFRB, PDHB, PDIA3, PDIA4, PEBP4, PECAM1, PEX11G, PEX16, PEX5L, PFDN2, PFDN5, PFDN6, PFKFB2, PFN1, PGCKA1, PGD, PGF, PGRMC1, PHF23, PHF5A, PHGDH, PHKG1, PHKG2, PHLDB3, PIGH, PIM1, PIP4K2C, PIP4P1, PIP5K1B, PIR, PKD2L2, PKM, PKN3, PKP2, PLA2G2A, PLAC9, PLAT, PLAU, PLAUR, PLCD3, PLCXD3, PLEKHA7, PLEKHG6, PLEKHJ1, PLET1, PLIN3, PLIN5, PLK3, PLN, PLPBP, PLPP7, PLPPR2, PLS1, PLXND1, PML, PMVK, PNRC1, PNRC2, POLA2, POLD2, POLD4, POLR2C, POLR2E, POLR2G, POLR2J, POLR2K, POLR2L, POLR3GL, POMP, POP4, POP7, POR, POU2F3, POU5F1, PPARGC1B, PPIA, PPIB, PPL, PPP1CA, PPP1R14A, PPP1R14C, PPP1R15A, PPP1R18, PPP1R3C, PPP4C, PQBP1, PRB2, PRDX1, PRDX4, PRDX5, PREB, PRELID1, PRICKLE3, PRR13, PRXL2C, PSMA4, PSMA7, PSMB3, PSMB5, PSMB6, PSMB8, PSMB9, PSMC3, PSMC4, PSMC5, PSME1, PSME2, PTGES, PTGES2, PTGIR, PTGIS, PTMA, PTP4A3, PTPA, PTPRO, PUF60, PYURF, R3HDML, RAB11FIP4, RAB13, RAB26, RAB29, RAB34, RAB3D, RAB5IF, RABAC1, RACK1, RAD23A, RALYL, RAMP1, RAN, RANGRF, RAPGEFL1, RARRES1, RARRES2, RASD1, RASGRP3, RASSF5, RBM42, RBM47, RBM8A, RBP1, RBP5, RCC1, RCN1, RCN3, RELB, RERG, RET, RGMA, RGR, RGS7, RHBDD2, RHBDD3, RHOC, RHOG, RHOT2, RIC3, RIGI, RILP, RIMS2, RIPOR2, RIPOR3, RITA1, RNASE1, RNASE4, RNF181, RNF212B, RNF24, RNF5, ROMO1, RPL10, RPL10A, RPL11, RPL12, RPL13A, RPL14, RPL15, RPL19, RPL21, RPL22L1, RPL23, RPL23A, RPL27, RPL27A, RPL3, RPL31, RPL34, RPL35, RPL35A, RPL36AL, RPL38, RPL41, RPL6, RPL7, RPL8, RPLP0, RPLP1, RPLP2, RPS11, RPS13, RPS14, RPS15, RPS15A, RPS17, RPS18, RPS19, RPS19BP1, RPS2, RPS20, RPS21, RPS23, RPS25, RPS26, RPS27A, RPS28, RPS29, RPS5, RPS6, RPS6KL1, RPS7, RPS8, RPS9, RPSA, RRAD, RTN2, RTRAF, RUVBL1, RUVBL2, S100A10, S100A11, S100A16, S100A4, S100A6, S1PR3, SAMSN1, SAP18, SAT2, SATL1, SCAMP2, SCAND1, SCARA5, SCD, SCN5A, SCUBE3, SDF2, SEC14L2, SEC61B, SELENBP1, SELENOK, SELENOM, SELENOS, SELENOT, SEMA3A, SEMA4B, SEPTIN9, SERF2, SERHL2, SERPINE3, SERPINF1, SERPING1, SERTAD3, SF3A2, SF3B6, SGCZ, SGK1, SH2D2A, SH3BGRL3, SH3GL2, SH3RF2, SHANK2, SHISA5, SHKBP1, SHMT1, SIGIRR, SINHCAF, SIRT6, SIVA1, SKP1, SLC12A1, SLC14A2, SLC17A9, SLC18A2, SLC19A3, SLC1A2, SLC25A39, SLC25A5, SLC25A6, SLC26A8, SLC2A3, SLC2A6, SLC35A2, SLC35B1, SLC35B2, SLC35C1, SLC35F1, SLC35F2, SLC35F4, SLC38A4, SLC39A7, SLC3A2, SLC47A1, SLC4A3, SLC51A, SLC52A2, SLC5A9, SLC60A1, SLC66A1, SLCO2B1, SLCO5A1, SLFNL1, SMG6, SMIM10, SMIM15, SMIM30, SMIM35, SMPD1, SMYD1, SNAP47, SNAPC2, SNRPB, SNRPB2, SNRPC, SNRPD1, SNRPD2, SNRPG, SNU13, SNX32, SOCS1, SOCS3, SORBS2, SOX4, SPAG7, SPCS1, SPDYE1, SPDYE16, SPDYE2, SPDYE2B, SPDYE5, SPEG, SPHK1, SPHKAP, SPOCK3, SPRTN, SPSB2, SRA1, SREBF1, SRM, SRP14, SRPX, SSNA1, SSR2, SSR4, SSU72, ST3GAL5, STAB2, STING1, STK10, STK40, STOML2, STPG4, STUM, STX10, STX4, SUMF2, SUMO1, SUMO3, SUOX, SUPT4H1, SWI5, SWSAP1, SYF2, SYN3, SYT2, TAC4, TACC2, TAF6L, TALDO1, TAX1BP3, TBCB, TCEAL1, TCEAL8, TCEAL9, TCF24, TCF7, TCIRG1, TECRL, TEX14, TF, TFR2, TGFB1, TGFB1I1, THAP7, THOC6, TICAM1, TIGAR, TIMM13, TIMM17A, TIMM17B, TIMM29, TIMM44, TIMM50, TIMM8B, TIMP1, TINAGL1, TINCR, TINF2, TIPE1, TKT, TLNRD1, TM4SF1, TMA7, TMC7, TMED1, TMED2, TMED9, TMEM100, TMEM11, TMEM120A, TMEM129, TMEM132D, TMEM138, TMEM147, TMEM150C, TMEM160, TMEM163, TMEM176A, TMEM176B, TMEM179B, TMEM208, TMEM258, TMEM51, TMEM60, TMEM70, TMEM9B, TMSB10, TMSB4X, TMUB1, TMX1, TNFAIP2, TNFAIP6, TNFRSF1A, TNIP2, TOB1, TOMM22, TOMM40, TP53I11, TPBG, TPGS1, TPI1, TPM2, TPM4, TPMT, TRABD, TRAF7, TRAPPC1, TRAPPC2L, TRAPPC3, TRIB1, TRIM29, TRIM47, TRIP10, TRIR, TRMT10A, TRMT10C, TRMT112, TRPM3, TRPT1, TSBP1, TSPAN11, TSPAN18, TSPO, TSSC4, TUBA1B, TUBB, TUBG1, TUFM, TXN2, TXNDC17, TXNRD1, TYMP, UBA52, UBL4A, UBL5, UBXN1, UBXN11, UCK1, UFC1, ULK3, UNC5D, UPP1, UQCC3, UQCC4, UQCR10, UQCRB, UQCRC1, UQCRFS1, UQCRQ, URM1, UROD, USH2A, USP39, UXT, VASN, VASP, VEGFD, VILL, VMA12, VMP1, VPS25, VPS4A, VSIR, VWC2, VWC2L, WDR18, WDR45, WDR74, WDR77, WDR83, XBP1, XKR4, XKR6, YIF1A, YIPF2, ZC3H12A, ZFAND2B, ZFP36, ZFPL1, ZFTA, ZNF20, ZNF281, ZNF385A, ZNF385B, ZNF565, ZNF593, ZNF668, ZNF669, ZNF77, ZNF79, ZNF831, ZNF93, ZNRD2
